Paper: PMC8130394
Gene lists read by software from the paper's tables and supplementary files (Rummagene). Names were converted to human gene symbols, whatever the organism studied; row order is not kept.

Column: 13045_2021_1089_MOESM6_ESM.xlsx-Dateset_S1-Unnamed_1
Caption: primary tumors, the number of identified somatic variants ranged from 1 to 327 (median, **6**)  Additional file 6: Dataset S1. List of somatic variants in the primary tumors of 240 patients
Genes (341): CDA, MYCL, SMARCB1, STK11, PBRM1, HDAC2, JARID2, PIK3C3, NCOR1, SOX2, MTHFR, ERBB4, IKBKE, NRAS, JUN, SETBP1, MLH3, MEF2B, ARID2, FBXW7, EPAS1, CDK8, EGFR, IDH2, CD274, PRKDC, RNF43, AFDN, VHL, CASP8, PALB2, MDM2, MEN1, LZTR1, SMO, BLM, MTOR, EPHA3, PDK1, CXCR4, CHD4, ERBB3, KMT2C, THADA, MSH2, NPM1, MAX, AXIN2, SEPTIN9, MRE11, HNF1A, CYP2C19, BCL2, FGFR1, FOXA1, CHEK2, FLCN, NOTCH2, EMSY, SETD2, PHOX2B, ZNF703, FGFR3, EXT2, CEP57, FANCD2, FLT3, BIRC3, PDGFRA, LYN, KIT, MYD88, SMAD4, IL7R, MAP2K4, BRAF, AKT3, AURKA, PTPRD, RAD50, PRF1, GSTT1, PAX5, TSC2, CDK6, CDKN2B, EPHA2, PKHD1, NF1, PTPN11, NBN, CSF1R, PDGFRB, CTCF, ERCC4, CYP19A1, MAP2K2, CTNNB1, RHOA, AR, FAT1, EWSR1, CEBPA, BUB1B, RECQL4, CDH1, GRM8, BMPR1A, CDKN1C, QKI, TOP2A, ERBIN, DAXX, RAD51, SMAD3, AKT2, FGFR2, CUL3, AURKB, MCL1, BRCA2, ATIC, WAS, ROS1, SGK1, GNAQ, VEGFA, GNAS, TNFSF11, PRKCI, ATR, MECOM, MPL, PDCD1LG2, GATA2, TYMS, ARID1A, TNFRSF14, PRDM1, FANCG, JAK1, BRIP1, MYH9, FLT1, MLH1, NAT1, MLLT3, WRN, RUNX1, RICTOR, CYP2C9, TPMT, ABCB1, FLT4, CCND1, GATA6, PDE11A, PAK3, ERCC5, SPRY4, SRC, FANCA, WT1, ALK, PARP2, RAC3, ESR1, KRAS, FOXP1, TP53, RPTOR, NQO1, KITLG, SDC4, ERBB2, CBL, POLE, EPHA5, MET, EZH2, CCNE1, PRSS1, DICER1, SDHA, SDHB, EPCAM, SMARCA4, RAD51D, KDR, ARID1B, RELN, ZNF217, TERT, FANCF, MAP2K1, BARD1, ERCC1, ADH1B, NSD1, ARAF, MAP3K1, STMN1, PRKACA, CDKN2A, AXL, RAD51C, PTPN13, GRIN2A, CDC73, STAG2, TEK, AIP, SBDS, EXT1, XPC, YAP1, PGR, TUBB3, NTRK1, SUFU, DDR2, RRM1, CYP3A4, CREBBP, ETV4, ATRX, RAC1, ADGRB3, TNFAIP3, CYP2D6, STT3A, APC, LMO1, CYP2A6, HRAS, FGF19, SPOP, IDH1, MED12, BTG2, RET, CDK4, CBLB, HDAC9, CCN6, RAF1, KDM5A, FGFR4, IGF1R, DENND1A, RB1, LRP1B, KMT2B, AKT1, BTK, PPP2R1A, PMS2, TSHR, GATA4, PRKAR1A, POT1, TMPRSS2, ETV1, MDM4, ASCL4, CHEK1, GATA1, MITF, CYLD, PIK3R1, FANCM, KMT2A, NF2, PIK3R2, ALDH2, CRKL, KMT2D, ABCC2, EP300, NTRK3, PRKN, GRM3, HGF, CDKN1B, MSH6, PTCH1, TTF1, PMS1, FANCC, RUNX1T1, MUTYH, PDCD1, MGMT, SDHD, BRCA1, SDHC, PIK3CA, NRG1, PTK2, CDKN2C, TOP1, SOS1, NKX2-1, PARP1, AMER1, ERCC2, STAT3, INPP4B, MYC, PLK1, SMAD2, BRD4, ERCC3, IGF2, TEKT4, FH, NOTCH1, MYCN, TGFBR2, RARA, POLH, PTEN, IRF2, KEAP1, XPA, POLD1, PALLD, TSC1, BAP1, CDKN1A, ATM, FANCE, GATA3, CTLA4, MAP3K4, TMEM127, JAK3, DPYD, LHCGR, CDK12, FANCL

Column: 13045_2021_1089_MOESM2_ESM.docx-0-Table_S2_Gene_list_of_the_Geneseeq_Prime_425-gene_panel
Caption: blood leukocytes, primary tumors and plasma samples were all targeted-sequenced by the Geneseeq Prime™ 4**2**  Additional file 2: Table S2. Gene list of the Geneseeq Prime™ 425-gene panel
Genes (39): ASXL1, BAK1, ASCL4, BAD, B2M, BAP1, ARID2, ADH1A, ADH1B, AKT3, AKT1, ADH1C, AKT2, BCL2, ABCB4, AXL, ARID1B, ARID5B, ATIC, BCR, ALK, ARID1A, AURKB, ATR, ARAF, BAX, AXIN2, AIP, APC, BARD1, AURKA, BLM, AR, BIRC3, ALDH2, AMER1, ATM, ATRX, ATF1

Column: 13045_2021_1089_MOESM2_ESM.docx-0-Table_S2_Gene_list_of_the_Geneseeq_Prime_425-gene_panel_1
Caption: blood leukocytes, primary tumors and plasma samples were all targeted-sequenced by the Geneseeq Prime™ 4**2**  Additional file 2: Table S2. Gene list of the Geneseeq Prime™ 425-gene panel
Genes (41): CASP8, CDKN1B, CDKN2A, CDK10, CRKL, CHEK2, CDK12, CDC73, CDK8, CDA, BUB1B, CDKN1A, CDKN1C, BRAF, CDK6, CEP57, BTG2, CEBPA, CDKN2C, CTLA4, CBLB, CHEK1, BRD4, CDH1, CCND1, CTNNB1, BRCA1, CTCF, CDKN2B, CREBBP, CD74, BRCA2, CBL, CDK4, CSF1R, CCNE1, BTK, BMPR1A, CHD4, CUL3, BRIP1

Column: 13045_2021_1089_MOESM2_ESM.docx-0-Table_S2_Gene_list_of_the_Geneseeq_Prime_425-gene_panel_2
Caption: blood leukocytes, primary tumors and plasma samples were all targeted-sequenced by the Geneseeq Prime™ 4**2**  Additional file 2: Table S2. Gene list of the Geneseeq Prime™ 425-gene panel
Genes (37): DHFR, EPCAM, DPYD, EML4, CYP3A5, ERCC5, ERCC1, EPAS1, DNMT3A, EPHA3, DENND1A, CUX1, EPHB2, CYLD, EPHA2, DDR2, EPHA5, ERCC3, DICER1, ERBB4, ESR1, CYP2A7, CXCR4, EP300, CYP2A6, DUSP2, ERCC2, ETV4, CYP2D6, CYP2A13, ETV1, CYP19A1, ERCC4, ERBB3, EGFR, DLL3, DAXX

Column: 13045_2021_1089_MOESM2_ESM.docx-0-Table_S2_Gene_list_of_the_Geneseeq_Prime_425-gene_panel_3
Caption: blood leukocytes, primary tumors and plasma samples were all targeted-sequenced by the Geneseeq Prime™ 4**2**  Additional file 2: Table S2. Gene list of the Geneseeq Prime™ 425-gene panel
Genes (42): EXT2, GRM3, FANCL, ETV6, FBXW7, FANCD2, GATA3, FGFR4, FGFR2, FAT1, GRIN2A, FGFR1, FANCM, FRG1, FGFR3, GNA11, GSTM5, FH, GSTM1, GNAQ, FANCF, FANCA, GNAS, FOXP1, FLT4, FGF19, EZH2, FOXA1, GSTM4, FANCG, GRM8, FANCI, GATA2, FLT3, EXT1, FLCN, FANCC, GATA4, GATA1, GATA6, FANCE, EWSR1

Column: 13045_2021_1089_MOESM2_ESM.docx-0-Table_S2_Gene_list_of_the_Geneseeq_Prime_425-gene_panel_4
Caption: blood leukocytes, primary tumors and plasma samples were all targeted-sequenced by the Geneseeq Prime™ 4**2**  Additional file 2: Table S2. Gene list of the Geneseeq Prime™ 425-gene panel
Genes (40): GSTP1, HRAS, KEAP1, HSD3B1, KDM6A, KIT, JAK3, IL7R, KLLN, IGF1R, KIF5B, IKBKE, IFNG, LHCGR, LRP1B, IRF2, JAK2, IKZF1, IDH2, HDAC2, KITLG, KDM5A, INPP4B, HLA-A, JARID2, HNF1B, JAK1, LMO1, KIF1B, HDAC9, IGF2, GSTT1, JUN, HNF1A, IFNGR1, KRAS, IDH1, KMT2B, HGF, KMT2C

Column: 13045_2021_1089_MOESM2_ESM.docx-0-Table_S2_Gene_list_of_the_Geneseeq_Prime_425-gene_panel_5
Caption: blood leukocytes, primary tumors and plasma samples were all targeted-sequenced by the Geneseeq Prime™ 4**2**  Additional file 2: Table S2. Gene list of the Geneseeq Prime™ 425-gene panel
Genes (39): MLH1, MTHFR, NFKBIA, MPL, MCL1, LYN, MAP4K3, MED12, MET, MDM2, MDM4, NBN, MLLT3, NF1, MYH9, MTOR, MYCL, MGMT, NAT1, MUTYH, MSH6, LZTR1, MSH2, MAP3K1, MLH3, MYD88, MEF2B, MLLT1, NF2, MAP2K4, MECOM, MYC, NCOR1, MYCN, MITF, MAX, MAP3K4, NFE2L2, MEN1

Column: 13045_2021_1089_MOESM2_ESM.docx-0-Table_S2_Gene_list_of_the_Geneseeq_Prime_425-gene_panel_6
Caption: blood leukocytes, primary tumors and plasma samples were all targeted-sequenced by the Geneseeq Prime™ 4**2**  Additional file 2: Table S2. Gene list of the Geneseeq Prime™ 425-gene panel
Genes (40): POLD3, PIK3R1, NKX2-1, NTRK3, NSD1, PARP1, PLAG1, NTRK2, PALB2, PDK1, PIK3R2, NRAS, NKX2-4, PDGFRB, NOTCH2, PLK1, PHOX2B, NOTCH1, NQO1, PMS1, NTRK1, PAX5, PMS2, PKHD1, NPM1, POLD1, NOTCH3, PBRM1, PDGFRA, PALLD, PARP2, PAK3, PIK3CA, POLH, PGR, POT1, POLE, PDE11A, NRG1, PIK3C3

Column: 13045_2021_1089_MOESM2_ESM.docx-0-Table_S2_Gene_list_of_the_Geneseeq_Prime_425-gene_panel_7
Caption: blood leukocytes, primary tumors and plasma samples were all targeted-sequenced by the Geneseeq Prime™ 4**2**  Additional file 2: Table S2. Gene list of the Geneseeq Prime™ 425-gene panel
Genes (43): RNF43, QKI, PTPN11, PRKACG, RAD51D, PRSS1, ROS1, PRDM1, RB1, RAF1, RET, PRKAR1A, RARA, RICTOR, PPP2R1A, PRSS3, PTPN13, RAC3, PPARD, RASGEF1A, PRKDC, RRM1, RAD54L, RAD51C, RPTOR, RHOA, RAD51B, SBDS, PTK2, RECQL4, PRKACA, PTCH1, RELN, PTPRD, RUNX1T1, RAD51, RAC1, PRKCI, PRF1, PTEN, RUNX1, RAD50, RARG

Column: 13045_2021_1089_MOESM2_ESM.docx-0-Table_S2_Gene_list_of_the_Geneseeq_Prime_425-gene_panel_8
Caption: blood leukocytes, primary tumors and plasma samples were all targeted-sequenced by the Geneseeq Prime™ 4**2**  Additional file 2: Table S2. Gene list of the Geneseeq Prime™ 425-gene panel
Genes (41): SDHA, SPOP, SETBP1, SRY, STT3A, SLC34A2, STAG2, SDHC, SPRY4, SRC, STMN1, STK11, SGK1, SETD2, SMARCB1, TET2, TGFBR2, SMAD2, SOX14, SMO, STAT3, SF3B1, SDHB, SOS1, SOX1, SLC7A8, SUFU, SDHD, TEK, SMAD7, SMARCA4, SMAD3, TAP2, TEKT4, SMAD4, SLC3A2, TAP1, SDC4, SOX2, SOX21, TERT

Column: 13045_2021_1089_MOESM2_ESM.docx-0-Table_S2_Gene_list_of_the_Geneseeq_Prime_425-gene_panel_9
Caption: blood leukocytes, primary tumors and plasma samples were all targeted-sequenced by the Geneseeq Prime™ 4**2**  Additional file 2: Table S2. Gene list of the Geneseeq Prime™ 425-gene panel
Genes (37): TPMT, TUBB3, TNFSF11, TNFAIP3, XPA, TSHR, U2AF1, TOP2A, VAMP2, VHL, ZNF2, TOP1, TNFRSF19, UGT1A1, TSC1, XRCC1, ZNF703, VEGFA, TUBB4B, TP63, TYMS, WRN, WAS, TMEM127, TNFRSF11A, TUBB4A, TMPRSS2, THADA, YAP1, WT1, XPC, ZNF217, TNFRSF14, TSC2, TUBB6, TP53, TTF1
